Gene lists read by software from the paper's tables and supplementary files (Rummagene). Names were converted to human gene symbols, whatever the organism studied; row order is not kept.

Genes (20): MET, LRTOMT, PCDH15, MINAR2, MYO15A, OTOA, PJVK, MSRB3, PNPT1, MPZL2, OTOF, PKHD1L1, OTOG, PDZD7, OTOGL, LRP5, LHFPL5, LOXHD1, PPIP5K2, NARS2
Column: mmc1.pdf-1-KARS

Genes (20): PPIP5K2, MPZL2, PKHD1L1, PJVK, MINAR2, PCDH15, MET, NARS2, MSRB3, LRTOMT, PDZD7, PNPT1, USH1C, MARVELD2, MYO15A, PTPRQ, OTOF, OTOA, LHFPL5, LOXHD1
Column: mmc1.pdf-1-DFNB89

Genes (27): PRPS1, KCNQ1, AIFM1, HSD17B4, ESPN, SMPX, FOXI1, NDP, ELMOD3, KCNE1, SEMA3E, MYO3A, COCH, CEACAM1, SLC26A4, COL4A5, GPRASP2, KCNJ10, COL4A6, COL4A3, SIX5, CHD7, EYA1, COL4A4, SIX1, POU3F4, TBL1Y
Column: mmc1.pdf-2-TMC1

Genes (20): MYO3A, RIPOR2, COL4A6, KCNE1, COL4A5, SMPX, NDP, SIX1, TBL1Y, COCH, POU3F4, SIX5, AIFM1, CEACAM16, HSD17B4, GPRASP2, ESPN, PRPS1, KCNQ1, ELMOD3
Column: mmc1.pdf-2-DFNA36_B7_B11

Genes (30): MITF, EDNRB, COL9A1, PEX6, COL11A1, SNAI2, COL2A1, COL9A2, ERAL1, TWNK, MYO7A, COL11A2, POLR1D, COL9A3, CDH23, CLPP, HARS1, SOX10, TCOF1, LARS2, WHRN, CLRN1, EDN3, KITLG, USH1C, PCDH15, PAX3, POLR1B, POLR1C, USH2A
Column: mmc1.pdf-3-HARS2

Genes (26): EDNRB, EDN3, COL9A3, ERAL1, POLR1B, COL9A2, POLR1D, COL9A1, COL2A1, TWNK, ADGRV1, CDH23, SOX10, COL11A1, CLRN1, LARS2, MYO7A, HARS1, SNAI2, USH1G, USH2A, WHRN, USH1C, MITF, KITLG, PCDH15
Column: mmc1.pdf-3-PRLTS2

Genes (36): APOE, AHSG, AP3S1, ATP6V0A4, ATP5F1A, ARSA, ANKRD9, AAK1, ABHD12, ALMS1, ACVR2A, ASPA, AP3D1, BARHL1, AQP4, AP3M2, ACTB, ALG10B, ACSL4, ARID4A, AGAP1, ATP2B2, ATOH1, ARSB, BAIAP2L2, ACTG1, ATP2B1, ADGRB1, AP1G1, MINAR2, ATP8B1, ANKRD11, AKAP9, ASIC3, ACAN, BHLHE40
Column: mmc1.pdf-4-Human

Genes (41): COL4A4, COL11A2, CYB5R2, CLDN11, BSND, CACNA1D, COL4A3, CDK14, CYS1, CIB2, CACNG2, CCDC92, CELSR1, CDH23, CASP3, CSF1, CCDC88C, COL9A1, COCH, CAMSAP3, CS, CLDN14, CDKN1B, CEACAM16, CHRNA9, CLIC5, CXCR2, CTSD, CSNK1G3, FERRY3, COL2A1, COL9A2, CYP19A1, CLDN9, CPLX1, COL1A1, BSN, CALCA, CDKN2D, CLEC16A, CHD7
Column: mmc1.pdf-5-BRD2

Genes (6): COCH, BSND, CLIC5, CLDN14, CEACAM16, CIB2
Column: mmc1.pdf-5--

Genes (42): DUOXA2, ECE1, DLX1, ESR2, FGFR3, GATA2, GABRA5, EDNRA, FBXO33, DMD, FOXN1, DNM1, FOXI1, EPS8L1, DNASE1, FGFR1, GFI1, FZD4, FAS, EYA1, ERCC8, GATA3, DUSP6, FBXO2, GAS2L2, FGF20, FGF3, ESPN, EMB, ABRAXAS2, FSCN2, DUOX2, FAM107B, ERCC6, GABRB2, EYA4, ESRRG, FADS3, EPS8L2, ESRRB, GABRB3, EWSR1
Column: mmc1.pdf-6-DIAPH3

Genes (38): IRS1, KCNA10, GPR50, HP1BP3, KIT, GRID2, KPTN, HOXB1, ISL1, KCNQ4, HOXB2, GPX1, KCNQ1, IKZF2, IDUA, GPRC5B, GPR152, GRID1, KCNE1, GSDME, GJB6, IKZF5, IL1R2, HERC1, KLC2, GRXCR1, KCNJ10, HPN, KIF1A, KLHL18, GOLGA1, IGF1, IL17RD, GSK3A, HCN2, HARS1, GJC3, GJB2
Column: mmc1.pdf-7-GGA1

Genes (5): MYH14, KCNQ4, GSDME, SLC26A4, GRXCR1
Column: mmc1.pdf-7--

Genes (38): LDHB, MYO6, MYH9, LHFPL5, LARGE1, NDP, MITF, NFATC3, NGFR, MIF, MPV17, LRIG1, MSRB3, LMX1A, NIN, NEK5, MPDZ, MAP3K1, MED28, NCAPH2, MBP, LRP2, MAPK10, LOXHD1, MYC, MAFB, MCOLN3, NEDD4L, MMP14, LRRC4, NACAD, MYH1, LHFPL2, NF2, MKRN2, LRIG2, MCPH1, NAGLU
Column: mmc1.pdf-8-LAMA2

Genes (5): LOXHD1, LHFPL5, LMX1A, MYH9, MSRB3
Column: mmc1.pdf-8--

Genes (43): PAX8, POU3F4, REG3G, PPP5C, NOTCH3, ROBO3, PRKRA, PSAP, PHF6, PHF20, NTNG2, NISCH, OTOG, POU1F1, PMP22, PYCR2, PRRT2, OCM, PRMT7, NR2F1, PJVK, POLG, OTOA, RGN, NPR3, PDZD7, PTPRQ, PPM1A, NOG, POU4F3, CIMAP1D, ROR1, PEX3, RDX, RERE, OTOF, RNF10, PAX9, PCDH15, NPTN, PHEX, PRKAB1, PLS1
Column: mmc1.pdf-9-NIPBL

Genes (10): POU4F3, PDZD7, OTOA, POU3F4, USH1C, RDX, PJVK, PCDH15, PLS1, OTOF
Column: mmc1.pdf-9--

Genes (45): THRB, SUN1, SLC44A2, SLC4A7, TECTB, TGIF1, S100B, SYNE4, SLC5A5, KMT5B, TECTA, SEMA3F, SLC19A2, SH3PXD2B, SALL1, SIX1, SUPV3L1, SELENOK, TBX1, SPNS2, SLC4A11, TMC1, SYNJ2, TFB1M, SCUBE3, SLC4A10, SLITRK6, SCN8A, TMEM145, SOD1, SESN3, SLC26A4, SPTBN4, SLC1A3, SLC26A5, SLC12A2, SLC12A7, SOBP, SRSF7, SLC17A8, SCARB2, SETD5, SPRY2, SOX10, S1PR2
Column: mmc1.pdf-10-RPL38

Genes (8): SLC17A8, SIX1, SLC26A5, S1PR2, SLITRK6, SPNS2, SLC26A4, SYNE4
Column: mmc1.pdf-10--

Genes (31): VANGL2, TMPRSS3, USP53, TOX, WDTC1, IFT56, WARS2, USH2A, ZFYVE26, YWHAE, TMOD1, TUB, USP42, WHRN, ZCCHC14, TRPV4, TPO, USH1G, UBE2B, TNFRSF11B, VTI1A, TRIOBP, UCN, UBE2G1, WBP2, TRAM2, CDC50B, TMTC4, YWHAH, TSHR, ZEB1
Column: mmc1.pdf-11-TMEM189

Paper: PMC11879669
